Gene lists read by software from the paper's tables and supplementary files (Rummagene). Names were converted to human gene symbols, whatever the organism studied; row order is not kept.

Genes (75): AATF, ACSL1, ADRA1A, AKR1C3, AP1M2, ATP6AP1, ATP6V1C1, BAK1, BAX, CD14, CD24, CDK5, CDKN2A, CLN3, CLTA, CTH, CTNNA1, CTSA, CTTN, DAP3, DAXX, DDIT3, DEDD, E2F1, FGA, FGB, FGG, G6PD, GAPDH, GLA, GM2A, HAX1, HGS, HMGB2, HMOX1, HRAS, IL13RA2, IL33, LAPTM4B, LARP1, LGALS3, MAGEA3, MAPK3, MAZ, MELK, MMP9, MSH2, NEU1, NQO1, PARP1, PDCD5, PEA15, PPIA, PRKDC, PSMD10, RBCK1, RHEB, RPL8, RPS7, RRAGD, S100A8, SERPINE1, SFN, SHARPIN, SORT1, SQSTM1, SRC, TAF9, TFRC, TRAF2, TREM2, UBQLN4, UFC1, USP21, YWHAZ
Column: medi-102-e36239-s003.xlsx-Sheet1-Univariate_cox_analysis_of_differentially_expressed_PCD-related_genes

Genes (567): AATF, ABL1, ACAA2, ACKR3, ACVR1, ACVR1B, ADORA1, AEN, AGT, AGTR2, AIFM1, AKT1, ANXA6, APAF1, APPL1, AR, ARHGEF2, ARL6IP5, ARMC10, ARRB2, ASAH2, ATF3, ATF4, ATM, ATP2A1, ATP2A3, ATP5IF1, AVP, BAD, BAG3, BAG5, BAG6, BAK1, BAX, BBC3, BCAP31, BCL10, BCL2, BCL2A1, BCL2L1, BCL2L10, BCL2L11, BCL2L12, BCL2L14, BCL2L2, BCL3, BCLAF1, BDKRB2, BDNF, BECN1, BID, BIK, BIRC6, BLOC1S2, BMF, BMP4, BMP5, BMPR1B, BNIP3, BNIP3L, BOK, BRCA1, BRCA2, BRSK2, BTK, CAAP1, CASP1, CASP10, CASP12, CASP2, CASP3, CASP4, CASP5, CASP8, CASP8AP2, CASP9, CAV1, CCAR2, CCK, CD14, CD24, CD27, CD28, CD38, CD3E, CD44, CD5, CD70, CD74, CDIP1, CDKN1A, CDKN2D, CEBPB, CFLAR, CHAC1, CHCHD10, CHEK2, CIB1, CIDEB, CLU, COA8, COL2A1, CRADD, CREB3, CREB3L1, CRH, CRIP1, CSF2, CSNK2A1, CSNK2A2, CTH, CTNNA1, CTSC, CTTN, CUL1, CUL2, CUL3, CUL4A, CUL5, CX3CL1, CX3CR1, CXCL12, CYLD, CYP1B1, DAB2IP, DAP, DAP3, DAPK1, DAPK2, DAPK3, DAPL1, DAXX, DBH, DCC, DDIAS, DDIT3, DDIT4, DDX3X, DDX47, DDX5, DEDD, DEDD2, DELE1, DEPTOR, DIABLO, DIDO1, DNAJA1, DNAJC10, DNM1L, DPF2, DYRK2, E2F1, E2F2, EDA2R, EIF2AK3, ELL3, ENO1, EP300, EPHA2, EPO, ERBB3, ERCC6, ERN1, ERN2, ERO1A, ERP29, EYA1, EYA2, EYA3, EYA4, FADD, FAF1, FAIM, FAIM2, FAM162A, FAS, FASLG, FASTK, FBH1, FBXW7, FEM1B, FGA, FGB, FGF10, FGFR1, FGFR3, FGG, FHIT, FIGNL1, FIS1, FNIP2, FSTL1, FXN, FYN, FZD9, G0S2, GABARAP, GATA1, GATA4, GCLM, GDNF, GFRAL, GGCT, GHITM, GNAI2, GNAI3, GPER1, GPX1, GRINA, GSDME, GSK3A, GSK3B, GSKIP, GSTP1, GZMB, HDAC1, HERPUD1, HGF, HIC1, HIF1A, HINT1, HIP1, HIP1R, HIPK1, HIPK2, HMGB2, HMOX1, HNRNPK, HRAS, HRK, HSPA1A, HSPA1B, HSPB1, HTRA2, HTT, HYAL2, HYOU1, ICAM1, IFI16, IFI27, IFI27L1, IFI27L2, IFI6, IFNB1, IFNG, IGF1, IKBKE, IL12A, IL19, IL1A, IL1B, IL2, IL20RA, IL33, IL4, IL6R, IL7, INCA1, ING2, ING5, INHBA, INHBB, INS, ITGA6, ITGAM, ITGAV, ITM2C, ITPR1, ITPRIP, IVNS1ABP, JAK2, JMY, JUN, KDM1A, KITLG, KRT18, KRT8, LCK, LGALS12, LGALS3, LRRK2, LTBR, LY96, MADD, MAEL, MAGEA3, MAP2K5, MAP3K5, MAPK7, MAPK8, MAPK8IP1, MAPK8IP2, MAPK9, MARCHF7, MAZ, MCL1, MDM2, MELK, MFF, MIF, MKNK2, MLH1, MLLT11, MMP9, MNT, MOAP1, MPV17L, MSH2, MSH6, MSX1, MUC1, MUL1, MYBBP1A, NACC2, NANOS3, NBN, NCK1, NCK2, NDUFA13, NDUFS3, NFATC4, NFE2L2, NGF, NGFR, NHERF1, NLE1, NME5, NMT1, NOC2L, NOG, NOL3, NONO, NOS3, NOX1, NR4A2, NUPR1, OPA1, P2RX4, P2RX7, P4HB, PAK2, PAK5, PARK7, PARP1, PARP2, PAWR, PCGF2, PDCD10, PDCD5, PDCD6, PDIA3, PDK1, PDK2, PDPK1, PDX1, PEA15, PELI3, PERP, PF4, PHIP, PHLDA3, PIAS4, PIDD1, PIH1D1, PIK3R1, PINK1, PLAGL2, PLAUR, PLEKHF1, PLSCR3, PMAIP1, PML, POLB, POU4F1, POU4F2, PPARD, PPIA, PPIF, PPM1F, PPP1CA, PPP1R13B, PPP1R15A, PPP2R1B, PPP3CC, PPP3R1, PRDX2, PRELID1, PRKCA, PRKCD, PRKDC, PRKN, PRKRA, PRODH, PSEN1, PSMD10, PSME3, PTEN, PTGIS, PTH, PTPMT1, PTPN1, PTPN2, PTPRC, PTTG1IP, PYCARD, QARS1, RACK1, RAF1, RB1, RB1CC1, RBCK1, RELA, RET, RFFL, RHOT1, RHOT2, RIPK1, RIPK3, RNF183, RNF186, RNF34, RNF41, RPL11, RPL26, RPS27L, RPS3, RPS6KB1, RPS7, RRP8, RTKN2, RTL10, S100A8, S100A9, SCG2, SCN2A, SCRT2, SELENOK, SELENOS, SENP1, SEPTIN4, SERINC3, SERPINE1, SFN, SFPQ, SFRP1, SFRP2, SGMS1, SGPL1, SGPP1, SH3RF1, SHH, SHISA5, SIAH1, SIAH2, SIRT1, SIVA1, SKIL, SLC25A5, SLC35F6, SMAD3, SNAI1, SNAI2, SNW1, SOD1, SOD2, SORT1, SP100, SRC, SRPX, SST, SSTR3, STK11, STK24, STK25, STK3, STK4, STRADB, STX4, STYXL1, SYVN1, TAF9, TAF9B, TCF7L2, TERT, TFDP1, TFDP2, TFPT, TGFB1, TGFB2, TGFBR1, THBS1, TICAM1, TICAM2, TIMM50, TIMP3, TLR3, TLR4, TM2D1, TMBIM1, TMBIM6, TMC8, TMEM102, TMEM109, TMEM117, TMEM14A, TMEM161A, TNF, TNFAIP3, TNFRSF10A, TNFRSF10B, TNFRSF10C, TNFRSF12A, TNFRSF1A, TNFRSF1B, TNFRSF25, TNFSF10, TNFSF12, TOPORS, TP53, TP53BP2, TP63, TP73, TPD52L1, TPT1, TRADD, TRAF1, TRAF2, TRAF7, TRAP1, TRIAP1, TRIB3, TRIM32, TRIM39, TXNDC12, TYROBP, UACA, UBB, UBE2K, UBE4B, UBQLN1, UMOD, UNC5B, URI1, USP28, USP47, VDAC2, VNN1, WDR35, WNT4, WWOX, XBP1, YAP1, YBX3, YWHAB, YWHAE, YWHAG, YWHAH, YWHAQ, YWHAZ, ZC3HC1, ZDHHC3, ZMYND11, ZNF205, ZNF385A, ZNF385B, ZNF622, ZSWIM2
Column: medi-102-e36239-s001.xlsx-Sheet1-Genes_including_in_12_programmed_cell_death_PCD_patterns

Genes (51): AIM2, BAK1, BAX, CASP1, CASP3, CASP4, CASP5, CASP6, CASP8, CASP9, CHMP2A, CHMP2B, CHMP3, CHMP4A, CHMP4B, CHMP4C, CHMP6, CHMP7, CYCS, ELANE, GPX4, GSDMA, GSDMB, GSDMC, GSDMD, GSDME, GZMB, HMGB1, IL18, IL1A, IL1B, IL6, IRF1, IRF2, NLRC4, NLRP1, NLRP2, NLRP3, NLRP6, NLRP7, NOD1, NOD2, PJVK, PLCG1, PRKACA, PYCARD, SCAF11, TIRAP, TNF, TP53, TP63
Column: medi-102-e36239-s001.xlsx-Sheet1-Unnamed_1

Genes (87): ABCC1, ACACA, ACO1, ACSF2, ACSL1, ACSL3, ACSL4, ACSL5, ACSL6, AIFM2, AKR1C1, AKR1C2, AKR1C3, ALOX12, ALOX15, ALOX5, ATG5, ATG7, ATP5MC3, BACH1, CARS1, CBS, CD44, CHAC1, CISD1, CP, CRYAB, CS, CYBB, DPP4, EMC2, FADS2, FANCD2, FDFT1, FTH1, FTL, FTMT, G6PD, GCLC, GCLM, GLS2, GOT1, GPX4, GSS, HMGCR, HMOX1, HSBP1, HSPB1, IREB2, KEAP1, LPCAT3, MAP1LC3A, MAP1LC3B, MAP1LC3C, MT1G, NCOA4, NFE2L2, NFS1, NOX1, NQO1, OTUB1, PCBP1, PCBP2, PEBP1, PGD, PHKG2, PRNP, PROM2, PTGS2, RPL8, SAT1, SAT2, SLC11A2, SLC1A5, SLC39A14, SLC39A8, SLC3A2, SLC40A1, SLC7A11, SQLE, STEAP3, TF, TFRC, TP53, VDAC2, VDAC3, ZEB1
Column: medi-102-e36239-s001.xlsx-Sheet1-Unnamed_2

Genes (365): ABL1, ABL2, ACER2, ADRA1A, ADRB2, AKT1, AMBRA1, ATF6, ATG101, ATG13, ATG14, ATG2A, ATG2B, ATG5, ATG7, ATM, ATP13A2, ATP6V0A1, ATP6V0A2, ATP6V0B, ATP6V0C, ATP6V0D1, ATP6V0D2, ATP6V0E1, ATP6V0E2, ATP6V1A, ATP6V1B1, ATP6V1B2, ATP6V1C1, ATP6V1C2, ATP6V1D, ATP6V1E1, ATP6V1E2, ATP6V1G1, ATP6V1G2, ATP6V1H, AUP1, BAD, BAG3, BCL2, BCL2L11, BECN1, BMF, BNIP3, BNIP3L, BOK, C9orf72, CALCOCO2, CAMKK2, CAPN1, CAPNS1, CASP1, CASP3, CDC37, CDK5, CDK5R1, CHMP4A, CHMP4B, CISD2, CLEC16A, CLN3, CLU, CPTP, CSNK2A2, CTSA, CTTN, DAP, DAPK1, DAPK2, DAPK3, DAPL1, DCN, DDIT3, DDRGK1, DEPDC5, DEPP1, DHRSX, DNM1L, DRAM1, DRAM2, EEF1A1, EEF1A2, EIF2AK4, EIF4G1, EIF4G2, ELAPOR1, EP300, EPM2A, ERCC4, ERN1, EXOC1, EXOC4, EXOC7, EXOC8, FBXL2, FBXO7, FBXW7, FEZ1, FEZ2, FLCN, FOXK1, FOXK2, FOXO1, FOXO3, FTH1, FTL, FYCO1, FZD5, GAPDH, GATA4, GBA1, GFAP, GNAI3, GOLGA2, GPR137, GPR137B, GPSM1, GSK3A, GSK3B, HAX1, HDAC6, HERC1, HGF, HIF1A, HMGB1, HMOX1, HSP90AA1, HSPA8, HSPB1, HSPB8, HTR2B, HTRA2, HTT, HUWE1, IFI16, IFNG, IKBKG, IL10, IL10RA, IL4, IRGM, ITPR1, KAT5, KAT8, KDM4A, KDR, KEAP1, KIF25, KLHL22, KLHL3, LACRT, LAMP1, LAMP2, LAMP3, LAMTOR1, LAMTOR2, LAMTOR3, LAMTOR4, LAMTOR5, LARP1, LEP, LEPR, LGALS8, LRRK2, LRSAM1, LZTS1, MAP1LC3A, MAP1LC3B, MAP1LC3C, MAP3K7, MAPK15, MAPK3, MAPK8, MAPT, MCL1, MEFV, MET, MFN2, MFSD8, MID2, MLST8, MT3, MTCL1, MTCL2, MTCL3, MTDH, MTM1, MTMR3, MTMR4, MTMR8, MTMR9, MTOR, NCOA4, NEDD4, NLRP6, NOD1, NOD2, NPC1, NPRL2, NRBP2, NUPR1, OPTN, ORMDL3, OSBPL7, PAFAH1B2, PARK7, PHB2, PHF23, PIK3C2A, PIK3C3, PIK3CA, PIK3CB, PIK3R2, PIM2, PINK1, PIP4K2A, PIP4K2B, PIP4K2C, PJVK, PLEKHF1, PLK2, PLK3, POLDIP2, PRKAA1, PRKAA2, PRKAB1, PRKAB2, PRKACA, PRKAG1, PRKAG2, PRKAG3, PRKD1, PRKN, PSAP, PTPN22, PYCARD, QSOX1, RAB39B, RAB3GAP1, RAB3GAP2, RAB7A, RAB8A, RALB, RASIP1, RB1CC1, RETREG1, RETREG3, RHEB, RIPK2, RMC1, RNF152, RNF41, RNF5, ROCK1, RPTOR, RRAGA, RRAGB, RRAGC, RRAGD, RUBCN, RUFY4, SCFD1, SCOC, SEC22B, SESN1, SESN2, SESN3, SH3BP4, SH3GLB1, SIRT1, SIRT2, SLC38A9, SMCR8, SMG1, SNCA, SNRNP70, SNX32, SNX5, SNX6, SPTLC1, SPTLC2, SQSTM1, SREBF1, SREBF2, STAT3, STBD1, STING1, STK11, STUB1, SUPT5H, SVIP, SYNPO2, TAB2, TAB3, TBC1D14, TBC1D25, TBK1, TEX264, TFEB, TICAM1, TIGAR, TLK2, TMEM150A, TMEM150B, TMEM150C, TMEM39A, TMEM39B, TMEM59, TOMM7, TP53, TP53INP1, TP53INP2, TPCN1, TPCN2, TREM2, TRIB3, TRIM13, TRIM14, TRIM21, TRIM22, TRIM27, TRIM34, TRIM38, TRIM5, TRIM6, TRIM65, TRIM68, TRIM8, TRIML1, TRIML2, TSC1, TSC2, TSPO, UBA5, UBQLN1, UBQLN2, UBQLN4, UCHL1, UFC1, UFL1, UFM1, ULK1, USP10, USP13, USP30, USP33, USP36, UVRAG, VDAC1, VPS13C, VPS13D, VPS26A, VPS26B, VPS35, WAC, WASHC1, WDFY3, WDR24, WDR41, WDR6, WDR81, WIPI2, ZC3H12A, ZKSCAN3, ZMPSTE24
Column: medi-102-e36239-s001.xlsx-Sheet1-Unnamed_3

Genes (94): AIFM1, ALOX15, BAX, BCL2, BID, BIRC2, BIRC3, CAMK2B, CAPN1, CAPN2, CASP1, CASP8, CFLAR, CHMP1A, CHMP2A, CHMP2B, CHMP4A, CHMP4B, CHMP4C, CHMP5, CHMP6, CHMP7, CYBB, CYLD, DNM1L, EIF2AK2, FADD, FAF1, FAS, FASLG, FTH1, FTL, GLUD1, GLUD2, HMGB1, HSP90AA1, IFNAR1, IFNAR2, IFNB1, IFNG, IFNGR1, IFNGR2, IL1A, IL1B, IL33, IRF9, JAK1, JAK2, JAK3, MAPK8, MLKL, NLRP3, PARP1, PGAM5, PLA2G4A, PPIA, PPID, PYCARD, RBCK1, RIPK1, RIPK3, RNF31, SHARPIN, SMPD1, SPATA2, SQSTM1, STAT1, STAT2, STAT3, STAT4, STAT5A, STAT5B, STAT6, TICAM1, TLR3, TLR4, TNF, TNFAIP3, TNFRSF10A, TNFRSF10B, TNFRSF1A, TNFSF10, TRADD, TRAF2, TRAF5, TRPM7, TYK2, USP21, VDAC1, VDAC2, VDAC3, VPS4A, XIAP, ZBP1
Column: medi-102-e36239-s001.xlsx-Sheet1-Unnamed_4

Genes (14): ATP7A, ATP7B, CDKN2A, DLAT, DLD, FDX1, GCSH, GLS, LIAS, LIPT1, MTF1, PDHA1, PDHB, SLC31A1
Column: medi-102-e36239-s001.xlsx-Sheet1-Unnamed_5

Genes (6): ADPRS, AIFM1, HSPA1A, MIF, OGG1, RNF146
Column: medi-102-e36239-s001.xlsx-Sheet1-Unnamed_6

Genes (12): ATG5, ATG7, BECN1, CDC42, CDH1, CTNNA1, CYBB, MYH14, RHOA, RNF146, RUBCN, UVRAG
Column: medi-102-e36239-s001.xlsx-Sheet1-Unnamed_7

Genes (7): CAMP, ELANE, MIA, MMP1, MPO, PADI4, SLC8A1
Column: medi-102-e36239-s001.xlsx-Sheet1-Unnamed_8

Genes (219): ABCA2, ABCB9, ACP2, ACP5, ADGRE2, AGA, AP1B1, AP1G1, AP1M1, AP1M2, AP1S1, AP1S2, AP1S3, AP3B1, AP3B2, AP3D1, AP3M1, AP3M2, AP3S1, AP3S2, AP4B1, AP4E1, AP4M1, AP4S1, ARF1, ARL8B, ARSA, ARSB, ARSG, ASAH1, ATP10B, ATP13A2, ATP6AP1, ATP6V0A1, ATP6V0A2, ATP6V0A4, ATP6V0B, ATP6V0C, ATP6V0D1, ATP6V0D2, ATP6V1H, BLK, BLOC1S1, BLOC1S2, BORCS5, BORCS6, BTK, CBL, CD164, CD300A, CD63, CD68, CD84, CHGA, CLN3, CLN5, CLNK, CLTA, CLTB, CLTC, CLTCL1, CLU, CPLX2, CTNS, CTSA, CTSB, CTSC, CTSD, CTSE, CTSF, CTSG, CTSH, CTSK, CTSL, CTSO, CTSS, CTSV, CTSW, CTSZ, DEF8, DNASE2, DNASE2B, ENTPD4, FER, FERRY3, FES, FGR, FLCN, FOXF1, FTH1, FTL, FUCA1, GAA, GAB2, GALC, GALNS, GATA2, GBA1, GCC2, GGA1, GGA2, GGA3, GLA, GLB1, GM2A, GNPTAB, GNPTG, GNS, GUSB, HDAC6, HEXA, HEXB, HGS, HGSNAT, HMOX1, HPS6, HSPA8, HYAL1, IDS, IDUA, IGF2R, IL13, IL13RA2, IL4, IL4R, KIF1B, KIT, KXD1, LAMP1, LAMP2, LAMP3, LAMTOR1, LAPTM4A, LAPTM4B, LAPTM5, LAT, LAT2, LGALS9, LGMN, LIPA, LRRK2, LYN, M6PR, MAN2B1, MANBA, MAP1LC3A, MAP6, MCOLN1, MFSD8, MILR1, MRGPRX2, MT3, MYH9, NAGA, NAGLU, NAGPA, NAPSA, NCOA4, NDEL1, NEDD4, NEU1, NPC1, NPC2, NR4A3, PDPK1, PIK3C3, PIK3CD, PIK3CG, PIP4K2A, PIP4K2B, PIP4P1, PLA2G15, PLA2G3, PLEKHM1, PLEKHM2, PPT1, PPT2, PSAP, PSAPL1, PTGDR, PTGDS, RAB34, RAB3A, RAB7A, RAC2, RUBCNL, S100A13, SCARB2, SGSH, SLC11A1, SLC11A2, SLC17A5, SMPD1, SNAP23, SNAPIN, SNX16, SNX4, SORL1, SORT1, SPAG9, SPHK2, SQSTM1, STXBP1, STXBP2, SUMF1, SYK, SYTL4, TCIRG1, TFEB, TMEM106B, TPP1, TSLIG3A, UNC13D, VAMP7, VAMP8, VPS33A, VPS33B, VPS4A, ZFYVE16
Column: medi-102-e36239-s001.xlsx-Sheet1-Unnamed_9

Genes (6): CA9, CHUK, IKBKB, IKBKG, NFKB1, RELA
Column: medi-102-e36239-s001.xlsx-Sheet1-Unnamed_10

Genes (131): AATF, ACAA2, ACSL1, ACSL4, ADRA1A, AIFM2, AKR1C3, AP1M2, AP1S1, ATF3, ATP6AP1, ATP6V1C1, BAK1, BAX, BCAP31, BCL2L12, CAPN2, CD14, CD24, CDC37, CDK5, CDKN2A, CLN3, CLTA, CP, CPLX2, CS, CTH, CTNNA1, CTSA, CTTN, CXCL12, DAP3, DAXX, DBH, DCN, DDIT3, DEDD, E2F1, EEF1A2, EPHA2, ERBB3, FASTK, FGA, FGB, FGG, FOXO1, G0S2, G6PD, GAPDH, GBA1, GLA, GLS2, GM2A, GPSM1, GSDMD, HAX1, HGF, HGS, HMGB2, HMOX1, HRAS, HSPA1A, HSPA1B, HSPB1, HYOU1, IDUA, IFI27L1, IL13RA2, IL33, ITGA6, LAMTOR2, LAMTOR4, LAPTM4B, LARP1, LGALS3, MAGEA3, MAPK3, MAZ, MELK, MIF, MMP9, MSH2, MT1G, NEU1, NGFR, NQO1, NRBP2, NUPR1, PARP1, PDCD5, PEA15, PLCG1, PPIA, PRKAB2, PRKDC, PSMD10, RBCK1, RETREG1, RHEB, RPL8, RPS7, RRAGD, S100A8, SERPINE1, SFN, SHARPIN, SLC35F6, SLC39A14, SNAPIN, SNRNP70, SORT1, SQLE, SQSTM1, SRC, SREBF2, SRPX, STEAP3, TAF9, TCIRG1, TFRC, THBS1, TMEM150B, TRAF2, TREM2, TRIM65, UBQLN4, UFC1, USP21, VNN1, YWHAZ
Column: medi-102-e36239-s002.xlsx-Sheet1-Differentially_expressed_PCD-related_genes

Paper: PMC10695610
